Paper: PMC8595268 (part 1 of 2)
Source: Rummagene, which extracts columns of genes from supplementary tables. Genes are given as human symbols even where the study used another organism, and not in the table's order.

Column: Data_Sheet_2.xlsx-Figure_3A-ID
Caption: Click here for additional data file
Genes (1068): A2M, ABCC4, ACO1, ACTA1, ACTG1, ACVR1B, ACVR1C, ACVR2A, ACVR2B, ACVRL1, ADAR, ADCYAP1R1, ADIPOQ, ADIPOR1, ADIPOR2, ADM, ADM2, ADRB1, ADRB2, ADRM1, AEN, AGER, AGT, AGTR1, AHNAK, AKT1, AKT2, AKT3, ALB, AMH, AMHR2, ANGPT1, ANGPT4, ANGPTL1, ANGPTL2, ANGPTL3, ANGPTL4, ANGPTL6, ANGPTL7, ANXA6, AP3B1, APLN, APLNR, APOBEC3A, APOBEC3C, APOBEC3F, APOBEC3G, APOBEC3H, APOD, APOH, APOM, AQP9, AR, ARAF, AREG, ARG2, ARRB1, ARTN, AVP, AVPR1A, AVPR2, AZU1, B2M, BACH2, BCL10, BCL3, BDNF, BECN1, BID, BIRC5, BLNK, BMP1, BMP2, BMP3, BMP4, BMP6, BMP7, BMP8A, BMP8B, BMPR1A, BMPR1B, BMPR2, BPHL, BPI, BRAF, BRD8, BST2, BTK, C3, C3AR1, C5, C5AR1, C8G, CACYBP, CALCA, CALCB, CALCRL, CALR, CAMP, CANX, CARD11, CASP3, CAT, CBL, CBLB, CBLC, CCL14, CCL16, CCL17, CCL18, CCL19, CCL2, CCL20, CCL21, CCL22, CCL23, CCL24, CCL28, CCL3, CCL3L1, CCL4, CCL4L2, CCL5, CCL7, CCR1, CCR10, CCR3, CCR4, CCR5, CCR6, CCR7, CCR8, CCR9, CCRL2, CD14, CD19, CD1A, CD1B, CD1C, CD1D, CD1E, CD209, CD22, CD244, CD247, CD28, CD320, CD3D, CD3E, CD3G, CD4, CD40, CD40LG, CD48, CD70, CD72, CD74, CD79A, CD79B, CD81, CD86, CD8A, CD8B, CDC42, CDH1, CDK4, CELA1, CETP, CGA, CHGA, CHGB, CHIT1, CHP2, CHUK, CIITA, CKLF, CLCF1, CLDN4, CLEC11A, CLEC4M, CMA1, CMKLR1, CMTM1, CMTM2, CMTM3, CMTM4, CMTM5, CMTM6, CMTM7, CMTM8, CNTF, CNTFR, COLEC12, CORT, CR2, CRABP2, CREB1, CRIM1, CRLF1, CRLF2, CRLF3, CRP, CSF1, CSF1R, CSF2, CSF2RA, CSF2RB, CSF3, CSF3R, CSK, CSPG5, CSRP1, CTF1, CTLA4, CTSB, CTSE, CTSG, CTSS, CX3CL1, CX3CR1, CXCL1, CXCL10, CXCL11, CXCL12, CXCL13, CXCL14, CXCL16, CXCL17, CXCL2, CXCL3, CXCL5, CXCL6, CXCL9, CXCR3, CXCR4, CXCR5, CXCR6, CYBB, CYLD, CYSLTR1, CYSLTR2, DAXX, DCD, DCK, DDX17, DEFA1, DEFA3, DEFA4, DEFA5, DEFB1, DES, DHX58, DKK1, DLL4, DMBT1, DUOX1, DUOX2, EBI3, ECD, EDN1, EDN3, EDNRA, EDNRB, EED, EGF, EGFR, EIF2AK2, ELANE, ELAVL1, ELN, ENG, EPGN, EPO, EPOR, ERAP1, ERAP2, EREG, ESM1, ESR1, ESR2, ESRRA, ESRRB, F2R, F2RL1, FABP2, FABP3, FABP4, FABP5, FABP6, FAM3B, FAM3C, FAM3D, FAS, FASLG, FCER1G, FCGR2B, FCGR3A, FCGR3B, FCGRT, FCN2, FGA, FGF1, FGF11, FGF12, FGF13, FGF14, FGF17, FGF18, FGF2, FGF21, FGF22, FGF23, FGF7, FGF8, FGF9, FGFR1, FGFR2, FGFR3, FGFR4, FGFRL1, FGR, FIGNL2, FLT1, FLT3, FLT3LG, FLT4, FOS, FPR1, FPR2, FURIN, FYN, GAL, GALR2, GBP2, GDF1, GDF10, GDF11, GDF15, GDF5, GDF7, GDF9, GDNF, GFAP, GH1, GHR, GHRL, GIPR, GKN1, GLP1R, GMFB, GMFG, GNAI1, GNLY, GNRH1, GPI, GPR17, GRAP2, GRB2, GREM1, GREM2, GRN, GSK3B, GZMB, HAMP, HBEGF, HCK, HCST, HDAC1, HDGF, HFE, HGF, HLA-A, HLA-B, HLA-C, HLA-DMA, HLA-DMB, HLA-DOA, HLA-DOB, HLA-DPA1, HLA-DPB1, HLA-DQA1, HLA-DQA2, HLA-DQB1, HLA-DRA, HLA-DRB1, HLA-DRB5, HLA-E, HLA-F, HLA-G, HMGB1, HMOX1, HNF4A, HRAS, HRG, HSP90AA1, HSP90AB1, HSPA1A, HSPA1B, HSPA1L, HSPA2, HSPA4, HSPA5, HSPA6, HSPA8, HTR3A, ICAM1, ICAM2, ICOS, IDO1, IFI30, IFIH1, IFITM1, IFNAR1, IFNAR2, IFNG, IFNGR1, IFNGR2, IGF1, IGF1R, IGF2, IGF2R, IGL, IKBKB, IKBKE, IKBKG, IL10, IL10RA, IL10RB, IL11, IL11RA, IL12A, IL12RB1, IL12RB2, IL13, IL13RA1, IL13RA2, IL15, IL15RA, IL16, IL17C, IL17D, IL17RA, IL17RB, IL17RC, IL17RD, IL17RE, IL18, IL18R1, IL18RAP, IL19, IL1A, IL1B, IL1R1, IL1R2, IL1RAP, IL1RN, IL20RA, IL20RB, IL21R, IL22RA1, IL22RA2, IL23A, IL23R, IL24, IL27, IL27RA, IL2RA, IL2RB, IL2RG, IL31RA, IL32, IL33, IL33R, IL34, IL36R, IL3RA, IL4, IL4R, IL5RA, IL6, IL6R, IL6ST, IL7, IL7R, IL9R, ILK, INHA, INHBA, INHBB, INHBC, INHBE, INPP5D, INS, INSL3, INSR, IREB2, IRF1, IRF3, IRF5, IRF7, IRF9, ISG15, ISG20, ISG20L2, ITGAL, ITGAV, ITGB2, ITK, JAG1, JAG2, JAK1, JAK2, JUN, JUND, KCNH2, KDR, KIR2DL1, KIR2DL3, KIR2DL4, KIR2DS4, KIR3DL1, KIR3DL2, KIR3DL3, KITLG, KL, KLKB1, KLRC1, KLRC2, KLRC3, KLRC4, KLRD1, KLRK1, KNG1, KRAS, LANCL1, LAT, LBP, LCK, LCN10, LCN12, LCN2, LCN6, LCN8, LCNL1, LCP2, LEAP2, LECT2, LEFTY1, LEFTY2, LEP, LEPR, LGMN, LGR4, LGR5, LGR6, LHB, LIF, LIFR, LILRB3, LIMS1, LMBR1, LMBR1L, LOC102724971, LRP1, LRSAM1, LTA, LTB, LTB4R, LTB4R2, LTBP1, LTBP2, LTBP3, LTBP4, LTBR, LTF, LYN, LYZ, MALT1, MAP2K1, MAP2K2, MAP3K14, MAP3K8, MAPK1, MAPK14, MAPK3, MAPK8, MAPT, MARCO, MASP1, MASP2, MAVS, MC1R, MCHR1, MDK, MET, MIA, MICA, MICB, MIF, MLNR, MMP9, MPL, MPO, MR1, MSR1, MUC4, MUC5AC, MX1, MX2, NAMPT, NCK1, NCK2, NCOR2, NCR1, NCR3, NDRG1, NEDD4, NENF, NEO1, NFAT5, NFATC1, NFATC2, NFATC3, NFATC4, NFKB1, NFKBIA, NFKBIB, NFKBIE, NFKBIZ, NFYA, NFYB, NFYC, NGFR, NLRX1, NMB, NOD1, NOD2, NODAL, NOS1, NOS2, NOX4, NOX5, NPPA, NPPB, NPR1, NPR3, NR0B2, NR1D1, NR1D2, NR1H2, NR1H3, NR1H4, NR1I2, NR1I3, NR2C1, NR2C2, NR2E1, NR2F1, NR2F2, NR2F6, NR3C1, NR3C2, NR4A1, NR4A2, NR4A3, NR5A1, NR5A2, NR6A1, NRAS, NRG1, NRG2, NRG4, NRP1, NRP2, NRTN, NUDT6, OAS1, OASL, OGFR, OGN, OLR1, OPRD1, OPRL1, ORM1, ORM2, OSGIN1, OSM, OSMR, OXT, OXTR, PAK1, PAK2, PAK3, PAK4, PAK6, PCSK1, PCSK2, PDCD1, PDF, PDGFA, PDGFB, PDGFC, PDGFD, PDGFRA, PDGFRB, PDGFRL, PDIA2, PDIA3, PDK1, PDYN, PENK, PF4, PF4V1, PGC, PGF, PGLYRP1, PGLYRP2, PGLYRP4, PGR, PGRMC2, PI15, PI3, PIK3CA, PIK3CB, PIK3CD, PIK3CG, PIK3R1, PIK3R2, PIK3R3, PIK3R5, PLA2G2A, PLAU, PLAUR, PLCG1, PLCG2, PLSCR1, PLTP, PLXNA1, PLXNA2, PLXNA3, PLXNA4, PLXNB1, PLXNB2, PLXNB3, PLXNC1, PLXND1, PML, PMP2, PNOC, POMC, PPARA, PPARD, PPARG, PPBP, PPIA, PPP3CA, PPP3CB, PPP3CC, PPP3R1, PPP4C, PRDX1, PRDX2, PRF1, PRKCA, PRKCB, PRKCG, PRKCQ, PRL, PRLR, PROC, PROCR, PROK2, PRTN3, PSMB8, PSMC1, PSMC2, PSMC3, PSMC4, PSMC5, PSMC6, PSMD1, PSMD10, PSMD11, PSMD13, PSMD14, PSMD2, PSMD3, PSMD4, PSMD5, PSMD6, PSMD7, PSMD8, PSME1, PSME2, PSME3, PSPN, PTAFR, PTGDR, PTGDS, PTGER2, PTGER3, PTGER4, PTGFR, PTGS2, PTH1R, PTH2R, PTHLH, PTK2, PTK2B, PTN, PTPN11, PTPN6, PTPRC, PTX3, QRFP, RABEP1, RABEP2, RAC1, RAC2, RAC3, RAF1, RARA, RARB, RARG, RASGRP1, RASGRP3, RBP1, RBP4, RBP5, RBP7, REG1A, REG3G, RELA, RELB, RETN, RFX5, RFXANK, RFXAP, RHOA, RIGI, RLN1, RLN2, RLN3, RNASE2, RNASE3, RNASEL, ROBO1, ROBO3, RORA, RORB, RORC, RSAD2, RXFP2, RXRA, RXRB, RXRG, S100A1, S100A10, S100A11, S100A12, S100A13, S100A14, S100A16, S100A2, S100A3, S100A5, S100A6, S100A7, S100A8, S100A9, S100B, S100P, S100Z, S1PR1, S1PR2, SAA1, SAA2, SBDS, SCG2, SCGB3A1, SDC1, SDC2, SDC3, SDC4, SECTM1, SEMA3A, SEMA3B, SEMA3C, SEMA3D, SEMA3F, SEMA3G, SEMA4A, SEMA4B, SEMA4C, SEMA4D, SEMA4F, SEMA4G, SEMA5A, SEMA6A, SEMA6B, SEMA6C, SEMA6D, SEMA7A, SEMG1, SERPINA3, SERPIND1, SFTPA1, SFTPA2, SFTPD, SH2D1A, SH2D1B, SH3BP2, SHC1, SHC2, SHC3, SHC4, SKIC2, SLC11A1, SLC22A17, SLC29A3, SLC40A1, SLIT1, SLIT2, SLPI, SLURP1, SOCS1, SOCS3, SOD1, SORT1, SOS1, SOS2, SP1, SPINK5, SPP1, SRC, SSTR1, SSTR2, STAB2, STAT1, STAT3, STC1, STC2, STING1, SYK, SYTL1, TACR1, TANK, TAP1, TAP2, TAPBP, TAPBPL, TBK1, TCF7L2, TEC, TEK, TFR2, TFRC, TG, TGFA, TGFB1, TGFB2, TGFB3, TGFBR1, TGFBR2, TGFBR3, THBS1, THPO, THRA, THRB, TIE1, TINAGL1, TK2, TLR1, TLR2, TLR3, TLR4, TLR7, TLR8, TMPRSS6, TMSB10, TMSB15A, TMSB15B, TMSB4X, TMSB4Y, TNC, TNF, TNFAIP3, TNFRSF10A, TNFRSF10B, TNFRSF10C, TNFRSF10D, TNFRSF11A, TNFRSF11B, TNFRSF12A, TNFRSF13B, TNFRSF13C, TNFRSF14, TNFRSF17, TNFRSF18, TNFRSF19, TNFRSF1A, TNFRSF1B, TNFRSF21, TNFRSF25, TNFRSF4, TNFRSF6B, TNFRSF8, TNFRSF9, TNFSF10, TNFSF11, TNFSF12, TNFSF13, TNFSF13B, TNFSF14, TNFSF15, TNFSF4, TNFSF8, TNFSF9, TOR2A, TPM2, TPT1, TRAF3, TRH, TRIM22, TRIM27, TRIM5, TRPC4AP, TSHR, TSLP, TUBB3, TXK, TXLNA, TYK2, TYMP, TYROBP, UBR1, UBXN1, UCN, UCN2, ULBP1, ULBP2, ULBP3, UMODL1, UNC93B1, UTS2, VAV1, VAV2, VAV3, VCAM1, VDR, VEGFA, VEGFB, VEGFC, VGF, VIM, VIPR1, VIPR2, VTN, WFDC2, WFIKKN1, WNT5A, XCL1, XCL2, XCR1, ZAP70, ZC3HAV1, ZC3HAV1L, ZYX

Column: Data_Sheet_2.xlsx-Figure_3B-ID
Caption: Click here for additional data file
Genes (715): A2M, ABCC4, ACTA1, ACVR1C, ACVR2A, ACVR2B, ADIPOQ, ADIPOR1, ADM2, ADRB1, ADRM1, AGER, AGT, AGTR1, AHNAK, AKT2, AKT3, ALB, AMH, ANGPT1, ANGPTL1, ANGPTL2, ANGPTL3, ANGPTL4, ANGPTL6, ANGPTL7, AP3B1, APLN, APLNR, APOBEC3A, APOBEC3C, APOBEC3F, APOBEC3H, APOD, APOH, APOM, AR, ARAF, AREG, ARG2, ARTN, AVP, AVPR1A, AVPR2, AZGP1, AZU1, BCL10, BCL3, BDNF, BECN1, BLNK, BMP1, BMP4, BMP6, BMP7, BMP8A, BMPR2, BPHL, BPI, BRD8, BST2, C3, C5, C5AR1, C8G, CALCA, CALCRL, CALR, CAMP, CANX, CARD11, CASP3, CAT, CBLB, CBLC, CCL14, CCL16, CCL17, CCL18, CCL19, CCL2, CCL20, CCL21, CCL22, CCL23, CCL24, CCL3, CCL3L1, CCL4, CCL4L2, CCL5, CCL7, CCR10, CCR4, CCR6, CCR7, CCR8, CD19, CD209, CD22, CD247, CD320, CD3E, CD4, CD40, CD40LG, CD70, CD72, CD74, CD79A, CD79B, CD81, CD8A, CD8B, CDH1, CDK4, CELA1, CGA, CHGA, CHGB, CHUK, CIITA, CLCF1, CLDN4, CLEC11A, CMA1, CMTM5, CMTM6, CMTM7, CMTM8, CNTFR, COLEC12, CORT, CRABP2, CREB1, CRLF1, CRLF2, CRLF3, CRP, CSF1, CSF1R, CSF2, CSF2RA, CSF3, CSF3R, CSK, CSRP1, CTF1, CTSG, CTSS, CX3CL1, CXCL1, CXCL11, CXCL12, CXCL13, CXCL14, CXCL16, CXCL17, CXCL2, CXCL3, CXCL5, CXCL9, CXCR3, CXCR4, CXCR5, CXCR6, CYBB, CYLD, CYSLTR1, CYSLTR2, DAXX, DCD, DCK, DEFA1, DEFA5, DEFB1, DES, DLL4, DUOX1, DUOX2, EBI3, EDN1, EDN3, EDNRA, EED, EGF, EGFR, ELANE, ELN, ENG, EPO, EPOR, ERAP1, EREG, ESR1, ESR2, F2R, F2RL1, FABP2, FABP3, FABP4, FABP5, FABP6, FAS, FASLG, FCGR2B, FCGRT, FCN2, FGA, FGF1, FGF11, FGF12, FGF13, FGF17, FGF18, FGF2, FGF21, FGF23, FGF7, FGF9, FGFR1, FGFR3, FGFR4, FGFRL1, FLT3, FLT3LG, FLT4, FOS, FPR2, FURIN, FYN, GAL, GALR2, GDF1, GDF11, GDF15, GFAP, GH1, GIPR, GKN1, GMFB, GNAI1, GNLY, GNRH1, GPI, GPR17, GRAP2, GREM2, GRN, GZMB, HAMP, HBEGF, HCST, HGF, HLA-A, HLA-C, HLA-DMA, HLA-DMB, HLA-DOA, HLA-DOB, HLA-DPA1, HLA-DPB1, HLA-DQA1, HLA-DQA2, HLA-DQB1, HLA-DRA, HLA-DRB1, HLA-DRB5, HLA-G, HMOX1, HNF4A, HRAS, HRG, HSP90AA1, HSP90AB1, HSPA1A, HSPA1B, HSPA4, HSPA5, HSPA6, HTR3A, ICAM1, ICAM2, IFI30, IFIH1, IFITM1, IFNAR1, IFNG, IGF2, IGF2R, IKBKB, IKBKG, IL10RA, IL11RA, IL12RB1, IL12RB2, IL13RA2, IL15, IL17C, IL17D, IL17RB, IL17RC, IL17RE, IL18R1, IL1A, IL1R1, IL1RAP, IL1RN, IL20RB, IL21R, IL22RA1, IL22RA2, IL24, IL27, IL2RB, IL2RG, IL32, IL33, IL34, IL36R, IL3RA, IL5RA, IL6, IL6ST, IL7, IL9R, ILK, INHA, INHBA, INHBC, INHBE, INPP5D, INS, INSL3, INSR, IREB2, IRF3, IRF5, IRF7, IRF9, ISG15, ISG20, ISG20L2, ITGAL, ITGAV, JAG1, JAG2, JAK1, JAK2, JUN, JUND, KCNH2, KDR, KIR2DL1, KIR2DL3, KIR2DL4, KIR2DS4, KIR3DL1, KIR3DL2, KITLG, KL, KLKB1, KLRC2, KLRC3, KLRC4, KLRD1, KLRK1, KNG1, KRAS, LAT, LBP, LCK, LCN10, LCN12, LCN2, LCN6, LCN8, LCNL1, LCP2, LEAP2, LECT2, LEFTY2, LEP, LEPR, LGMN, LGR4, LGR5, LGR6, LHB, LIF, LILRB3, LIMS1, LMBR1, LMBR1L, LRSAM1, LTA, LTB4R2, LTBP1, LTBP3, LTBP4, LTBR, MALT1, MAP2K2, MAP3K14, MAPK1, MAPK14, MAPK3, MAPK8, MAPT, MASP2, MAVS, MC1R, MDK, MIA, MIF, MLNR, MPL, MPO, MUC4, MUC5AC, MX1, MX2, NCK1, NCOR2, NCR3, NDRG1, NEDD4, NFATC1, NFATC2, NFATC3, NFATC4, NFKB1, NFKBIB, NFYB, NFYC, NGFR, NMB, NOD2, NODAL, NOX5, NPPA, NPPB, NPR1, NPR3, NR0B2, NR1D1, NR1D2, NR1H2, NR1H3, NR1H4, NR1I3, NR2E1, NR2F1, NR2F2, NR2F6, NR3C1, NR4A1, NR4A2, NR4A3, NR5A1, NR6A1, NRAS, OGFR, OGN, OPRD1, OPRL1, ORM1, ORM2, OSGIN1, OSM, OSMR, OXT, OXTR, PAK4, PAK6, PCSK2, PDCD1, PDF, PDGFA, PDGFC, PDGFRB, PDGFRL, PDIA2, PDIA3, PENK, PF4, PF4V1, PGC, PGF, PGLYRP1, PI15, PIK3CA, PIK3CB, PIK3CD, PIK3CG, PIK3R2, PIK3R5, PLA2G2A, PLAU, PLAUR, PLCG1, PLTP, PLXNA1, PLXNA3, PLXNB1, PLXNB2, PLXNC1, PLXND1, PML, PMP2, PNOC, POMC, PPARD, PPBP, PPIA, PPP3CA, PRF1, PRKCG, PRL, PROCR, PRTN3, PSMC1, PSMC5, PSMC6, PSMD1, PSMD10, PSMD11, PSMD8, PSME2, PSME3, PTGDR, PTGDS, PTGER3, PTGFR, PTGS2, PTH1R, PTH2R, PTK2, PTK2B, PTN, PTPN11, PTPN6, PTPRC, QRFP, RABEP1, RABEP2, RAC2, RAC3, RARA, RARB, RARG, RASGRP3, RBP1, RBP4, RBP5, REG1A, RELA, RELB, RIGI, RLN1, RLN3, RNASEL, ROBO3, RORC, RSAD2, RXRB, RXRG, S100A1, S100A10, S100A11, S100A12, S100A13, S100A14, S100A16, S100A2, S100A5, S100A6, S100A7, S100A8, S100A9, S100B, S100Z, S1PR2, SAA1, SAA2, SBDS, SCG2, SCGB3A1, SDC2, SDC3, SDC4, SECTM1, SEMA3A, SEMA3B, SEMA3C, SEMA3D, SEMA3F, SEMA4B, SEMA4C, SEMA4D, SEMA4F, SEMA4G, SEMA6A, SEMA6B, SEMA6C, SERPINA3, SERPIND1, SFTPA1, SFTPA2, SFTPD, SH2D1B, SH3BP2, SHC1, SHC2, SHC3, SKIC2, SLC11A1, SLC22A17, SLC29A3, SLC40A1, SLIT1, SLIT2, SLURP1, SOCS1, SOS1, SOS2, SPINK5, SPP1, SRC, STAT1, STC1, STC2, STING1, SYTL1, TACR1, TANK, TAP2, TAPBP, TBK1, TCF7L2, TEC, TFR2, TFRC, TGFA, TGFB1, TGFB2, TGFB3, TGFBR1, TGFBR2, TGFBR3, THRA, TIE1, TINAGL1, TLR1, TLR4, TLR7, TLR8, TMPRSS6, TMSB15A, TMSB15B, TMSB4Y, TNC, TNF, TNFAIP3, TNFRSF10A, TNFRSF11B, TNFRSF13B, TNFRSF13C, TNFRSF14, TNFRSF17, TNFRSF18, TNFRSF1A, TNFRSF1B, TNFRSF21, TNFRSF25, TNFRSF4, TNFRSF6B, TNFSF10, TNFSF12, TNFSF13, TNFSF13B, TNFSF4, TNFSF9, TOR2A, TPM2, TRH, TUBB3, TYMP, TYROBP, UBR1, UBXN1, UCN, UCN2, ULBP1, ULBP2, UNC93B1, VAV2, VAV3, VCAM1, VDR, VEGFA, VEGFB, VEGFC, VGF, VIPR1, VIPR2, VTN, WFDC2, WFIKKN1, XCL1, XCL2, XCR1, ZAP70, ZC3HAV1L, ZYX

Column: Data_Sheet_2.xlsx-Figure_4A-ID
Caption: Click here for additional data file
Genes (690): ABCC4, ACTA1, ACVR1C, ACVR2A, ACVR2B, ADIPOR1, ADM2, ADRB1, AFF4, AGER, AGT, AGTR1, AHNAK, AKT2, AKT3, ALB, AMH, ANGPT1, ANGPTL1, ANGPTL2, ANGPTL3, ANGPTL4, ANGPTL6, ANGPTL7, APLN, APLNR, APOBEC3A, APOBEC3C, APOBEC3H, APOH, APOM, AR, ARAF, AREG, ARG2, ARTN, ASH2L, ATF1, ATF2, ATF3, ATF7, AVP, AVPR1A, AVPR2, BACH1, BCL10, BCL3, BCL6, BDNF, BDP1, BECN1, BHLHE40, BLNK, BMP1, BMP4, BMP6, BMP7, BMP8A, BMPR2, BPHL, BRCA1, BRD2, BRD4, BRD8, BRF1, BST2, C3, C5, C5AR1, CALCA, CALCRL, CARD11, CASP3, CAT, CBFB, CBLB, CBLC, CBX3, CBX7, CCL14, CCL16, CCL17, CCL18, CCL19, CCL2, CCL21, CCL22, CCL23, CCL24, CCL3, CCL3L1, CCL4, CCL4L2, CCL5, CCL7, CCR4, CCR6, CCR7, CCR8, CD19, CD22, CD247, CD320, CD3E, CD40LG, CD70, CD72, CD79A, CD79B, CD81, CDH1, CDK4, CDK7, CDK8, CDK9, CEBPB, CGA, CHD1, CHD7, CHD8, CHGA, CHGB, CHUK, CIITA, CLCF1, CLDN4, CLEC11A, CMA1, CMTM5, CMTM6, CMTM7, CMTM8, CNTFR, CORT, CRLF1, CRLF2, CRLF3, CRP, CSF1, CSF1R, CSF2, CSF2RA, CSF3, CSF3R, CSK, CSRP1, CTF1, CTNNB1, CX3CL1, CXCL17, CXCR3, CXCR4, CXCR5, CXCR6, CYLD, CYSLTR1, CYSLTR2, DAXX, DCK, DES, DLL4, DYRK1A, E2F4, E2F7, EBI3, EDN1, EDN3, EDNRA, EED, EGF, EGFR, EGR1, EGR2, EHF, EHMT2, ELF1, ELK1, ELK4, ELN, ENG, EOMES, EP400, EPO, EPOR, ERCC6, EREG, ESR1, ESR2, EZH1, EZH2, F2R, F2RL1, FAS, FASLG, FCGR2B, FCN2, FGA, FGF1, FGF11, FGF12, FGF13, FGF17, FGF18, FGF2, FGF21, FGF23, FGF7, FGF9, FGFR1, FGFR3, FGFR4, FGFRL1, FLT3, FLT3LG, FLT4, FOS, FOSL1, FOSL2, FOXA1, FOXK1, FOXM1, FOXO3, FOXP3, FPR2, FURIN, FYN, GABPA, GAL, GALR2, GATA2, GATA3, GATA4, GATA6, GDF1, GDF11, GFAP, GH1, GIPR, GKN1, GMFB, GNAI1, GNLY, GNRH1, GPI, GPR17, GRAP2, GREM2, GRHL2, GRN, GTF2B, GTF2I, GZMB, H2AX, HBEGF, HCFC1, HCST, HDAC3, HGF, HIRA, HMOX1, HNF4A, HOXB7, HOXC9, HRAS, HRG, HSF1, HTR3A, ICAM2, IFITM1, IGF2, IGF2R, IKBKB, IKBKG, IL10RA, IL11RA, IL12RB1, IL12RB2, IL13RA2, IL17C, IL17D, IL17RB, IL17RC, IL17RE, IL18R1, IL1A, IL1R1, IL1RAP, IL1RN, IL20RB, IL21R, IL22RA1, IL22RA2, IL24, IL27, IL2RB, IL2RG, IL32, IL33, IL34, IL36R, IL3RA, IL5RA, IL6ST, IL7, IL9R, ILK, INHA, INHBA, INHBC, INHBE, INPP5D, INS, INSL3, INSR, IREB2, IRF3, IRF5, IRF7, IRF9, ISG15, ITGAL, ITGAV, JAG1, JAG2, JAK1, JAK2, JARID2, JMJD1C, JMJD6, JUN, JUNB, JUND, KAT2B, KCNH2, KDM2B, KDM5A, KDM5C, KDM6B, KDR, KITLG, KL, KLF5, KLKB1, KLRK1, KNG1, KRAS, LAT, LCK, LCP2, LECT2, LEFTY2, LEP, LEPR, LGR4, LGR5, LGR6, LHB, LIF, LILRB3, LIMS1, LIN9, LMBR1, LMNB1, LMO2, LRSAM1, LTB4R2, LTBP1, LTBP3, LTBP4, LTBR, MAF, MAFF, MALT1, MAP2K2, MAP3K14, MAPK14, MAPK3, MAPK8, MAPT, MASP2, MAZ, MBD3, MC1R, MDK, MECP2, MED12, MEF2B, MEF2C, MEIS1, MIA, MIF, MITF, MLNR, MPL, MPO, MUC4, MX2, MXI1, MYB, MYC, MYH11, NCAPG, NCK1, NCOR2, NCR3, NDRG1, NFATC1, NFATC2, NFATC3, NFATC4, NFIC, NFKBIB, NFYB, NGFR, NIPBL, NMB, NODAL, NOTCH1, NPPA, NPPB, NPR1, NPR3, NR0B2, NR1D1, NR1D2, NR1H2, NR1H3, NR1H4, NR1I3, NR2E1, NR2F1, NR2F2, NR2F6, NR3C1, NR4A1, NR4A2, NR4A3, NR5A1, NR6A1, NRAS, OGFR, OGN, OPRD1, OPRL1, OSGIN1, OSM, OSMR, OXT, OXTR, PAF1, PAK4, PAK6, PAX3, PAX5, PBX1, PCSK2, PDCD1, PDF, PDGFA, PDGFC, PDGFRB, PDGFRL, PGF, PHF8, PIK3CA, PIK3CB, PIK3CD, PIK3CG, PIK3R2, PIK3R5, PLA2G2A, PLAUR, PLCG1, PLXNA1, PLXNA3, PLXNB1, PLXNB2, PLXNC1, PLXND1, PML, PNOC, POLR2B, POLR3D, POLR3G, POMC, POU5F1, PPARD, PPP3CA, PRDM1, PRF1, PRKCG, PRL, PTGDR, PTGER3, PTGFR, PTGS2, PTH1R, PTH2R, PTK2, PTK2B, PTN, PTPN11, PTPN6, PTPRC, QRFP, RABEP1, RABEP2, RAC2, RAC3, RAG1, RARA, RARB, RARG, RASGRP3, RB1, RBBP5, RBL2, REG1A, RELA, RFX2, RING1, RLN1, RLN3, RNF2, ROBO3, RORC, RSAD2, RUNX1, RUNX1T1, RXRB, RXRG, S1PR2, SAA1, SAA2, SALL4, SBDS, SCG2, SCGB3A1, SCML2, SDC2, SDC3, SDC4, SECTM1, SEMA3A, SEMA3B, SEMA3C, SEMA3D, SEMA3F, SEMA4B, SEMA4C, SEMA4D, SEMA4F, SEMA4G, SEMA6A, SEMA6B, SEMA6C, SERPINA3, SETDB1, SF1, SH2D1B, SH3BP2, SHC1, SHC2, SHC3, SIN3A, SIRT6, SIX5, SKIC2, SLC11A1, SLC29A3, SLIT1, SLIT2, SLURP1, SMAD1, SMAD2, SMAD3, SMAD4, SMARCA4, SMARCB1, SMARCC2, SMC3, SNAI2, SNAPC2, SNAPC4, SOS1, SOS2, SOX17, SOX2, SOX9, SP2, SPDEF, SPIB, SPINK5, SPP1, SRC, SREBF1, SREBF2, SRF, SSRP1, STAT1, STAT4, STAT6, STC1, STC2, STING1, SUPT5H, SYTL1, TACR1, TAF1, TAL1, TANK, TAT, TBK1, TBL1XR1, TCF12, TCF21, TCF7, TCF7L1, TCF7L2, TEAD1, TEAD4, TEC, TERF2, TET2, TFR2, TGFA, TGFB2, TGFB3, TGFBR1, TGFBR2, TGFBR3, THRA, TIE1, TLR1, TLR8, TMPRSS6, TNC, TNFAIP3, TNFRSF10A, TNFRSF11B, TNFRSF13B, TNFRSF13C, TNFRSF14, TNFRSF17, TNFRSF18, TNFRSF1A, TNFRSF1B, TNFRSF21, TNFRSF25, TNFRSF4, TNFRSF6B, TNFSF12, TNFSF13, TNFSF13B, TNFSF4, TNFSF9, TOR2A, TP53, TP73, TPM2, TRH, TRIM28, TUBB3, TYMP, TYROBP, UCN, UCN2, UNC93B1, USF2, VAV2, VAV3, VCAM1, VDR, VEGFB, VEGFC, VEZF1, VGF, VIPR1, VIPR2, VTN, WDR5, WWTR1, XCL2, XCR1, XRN2, YAP1, YY1, ZAP70, ZBTB17, ZBTB33

Column: Data_Sheet_2.xlsx-Figure_4B-ID
Caption: Click here for additional data file
Genes (197): AFF4, AR, ASH2L, ATF1, ATF2, ATF3, ATF7, BACH1, BCL3, BCL6, BDP1, BHLHE40, BRCA1, BRD2, BRD4, BRF1, CBFB, CBX3, CBX7, CDK7, CDK8, CDK9, CEBPB, CHD1, CHD7, CHD8, CIITA, CTNNB1, DYRK1A, E2F4, E2F7, EED, EGR1, EGR2, EHF, EHMT2, ELF1, ELK1, ELK4, EOMES, EP400, EPO, ERCC6, ESR1, EZH1, EZH2, FOS, FOSL1, FOSL2, FOXA1, FOXK1, FOXM1, FOXO3, FOXP3, GABPA, GATA2, GATA3, GATA4, GATA6, GRHL2, GTF2B, GTF2I, H2AX, HCFC1, HDAC3, HIRA, HNF4A, HOXB7, HOXC9, HSF1, IRF3, IRF5, JARID2, JMJD1C, JMJD6, JUN, JUNB, JUND, KAT2B, KDM2B, KDM5A, KDM5C, KDM6B, KLF5, LIN9, LMNB1, LMO2, MAF, MAFF, MAZ, MBD3, MECP2, MED12, MEF2B, MEF2C, MEIS1, MITF, MXI1, MYB, MYC, MYH11, NCAPG, NCOR2, NFATC1, NFIC, NFYB, NIPBL, NOTCH1, NR1H2, NR2F1, NR2F2, NR3C1, NR4A1, PAF1, PAX3, PAX5, PBX1, PHF8, PML, POLR2B, POLR3D, POLR3G, POU5F1, PPARD, PRDM1, RAG1, RARA, RARG, RB1, RBBP5, RBL2, RELA, RFX2, RING1, RNF2, RUNX1, RUNX1T1, RXRG, SALL4, SCML2, SETDB1, SF1, SIN3A, SIRT6, SIX5, SMAD1, SMAD2, SMAD3, SMAD4, SMARCA4, SMARCB1, SMARCC2, SMC3, SNAI2, SNAPC2, SNAPC4, SOX17, SOX2, SOX9, SP2, SPDEF, SPIB, SRC, SREBF1, SREBF2, SRF, SSRP1, STAT1, STAT4, STAT6, SUPT5H, TAF1, TAL1, TAT, TBL1XR1, TCF12, TCF21, TCF7, TCF7L1, TCF7L2, TEAD1, TEAD4, TERF2, TET2, TP53, TP73, TRIM28, USF2, VDR, VEZF1, WDR5, WWTR1, XRN2, YAP1, YY1, ZBTB17, ZBTB33

Column: Data_Sheet_2.xlsx-Figure_5-TF; Data_Sheet_2.xlsx-Figure_7-9-ENSEMBL; Data_Sheet_2.xlsx-Figure_7-9-SYMBOL
Caption: Click here for additional data file
Genes (7): CTNNB1, KRAS, NR3C1, PPP3CA, TLR8, VEZF1, XRN2

Column: Data_Sheet_2.xlsx-Figure_6A-Category; Data_Sheet_2.xlsx-Figure_6B-Category; Data_Sheet_2.xlsx-Figure_6C-Category
Caption: Click here for additional data file
Genes (7): C2, C3, C4A, C5, C6, C7, FUT1

Column: Data_Sheet_2.xlsx-Figure_6D-N_vs_T1
Caption: Click here for additional data file
Genes (585): AACS, ABCB9, ABCC6, ABHD2, ACBD6, ACLY, ACOT4, ACSL1, ACTR1B, ADAMTS12, ADCY6, ADGRD1, ADGRE1, ADGRL3, ADORA2B, ADRA2A, AEN, AGA, AGFG1, AK5, AKAP1, AKR1A1, ALKBH2, AMN1, ANKRD16, ANKRD22, ANKRD27, ANKRD29, ANXA7, AP3M1, ARFGAP3, ARG1, ARHGAP15, ARHGEF10L, ARLN, ARMC6, ARMCX3, ASAH2B, ASTN2, ATCAY, ATF6, ATP5MC1, ATP5PB, ATPAF2, AVEN, AVIL, B3GNT9, BACH2, BBC3, BCL11A, BCL7A, BCO2, BEST2, BEX2, BPNT1, BRD3, BTBD18, BTC, BTG3, BTK, BTN3A1, BTN3A2, BTN3A3, C12orf57, C18orf21, C1orf87, C3orf62, C4orf54, CACNG6, CAMK1, CBR3, CC2D2A, CCDC71L, CCDC89, CCDC93, CCL28, CCNB1IP1, CCNI2, CD1C, CD244, CD300LB, CD300LD, CD3D, CD3G, CD59, CDADC1, CDC42, CDHR3, CDKN1B, CDKN2A, CEACAM6, CEACAM7, CENPV, CERS4, CFAP92, CFD, CFH, CFL2, CHAF1B, CHCHD7, CHMP2B, CIMAP1A, CIMAP2, CKAP4, CKS1B, CLDN10, CLEC2D, CLMB, CLVS1, CMKLR1, CMTM4, COA4, COCH, COPA, COQ2, COQ3, COQ6, CORO1B, CPA3, CPLANE2, CPSF3, CREB3L4, CREBBP, CRHBP, CRIM1, CRTAM, CSGALNACT2, CSKMT, CTLA4, CUZD1, CYP26B1, CYP27A1, DAPK2, DCPS, DCSTAMP, DCTD, DDX43, DEFA3, DEGS1, DGCR8, DGLUCY, DNAAF5, DNAJA1, DOC2B, DOK4, DPY19L3, DRC2, DTNA, DTX4, DTYMK, DUSP11, E2F3, E2F5, ECI2, EDAR, EEF1A1, EEF2, EIF4G3, ELAPOR1, ELOVL4, EMILIN2, ENPP5, EPCIP, EPHB2, EPPK1, ERLIN2, ESYT1, ETHE1, EVC, EXOC3L4, EXOSC7, FAM229B, FAM53A, FAM53B, FANCG, FBLN7, FBN1, FCF1, FCRL1, FGF8, FLAD1, FLNB, FMN2, FN3KRP, FREM2, FRMD4B, FSTL3, FXN, GALC, GAR1, GARIN5A, GCDH, GCHFR, GCN1, GFI1, GINS4, GLRB, GLTP, GNE, GPATCH4, GPR155, GPR176, GPRC5D, GRAMD1B, GRID1, GRIK3, GRWD1, GSAP, HAPSTR1, HENMT1, HES1, HIBCH, HIF1A, HMCES, HMGN2, HMOX2, HNRNPH2, HPDL, HPSE2, HRK, HSD17B10, HTATIP2, HTRA3, IDH2, IDNK, IFNGR1, IKZF3, IMP4, INHBB, IRAK4, ISL2, ISM1, ITGA2B, ITGB4, ITK, ITLN1, JMJD4, JRK, KAT6A, KCNH1, KCNS1, KDM1B, KDM4A, KIAA0319, KIF1B, KLF4, KLF9, KLHDC8A, KLHDC9, KLHL6, KLRC1, KLRG1, LAMA1, LAS1L, LATS1, LEF1, LETMD1, LIFR, LILRA2, LPIN1, LRCH2, LRRC4, LSMEM1, LTB, LTF, LVRN, LYRM1, LYSMD4, MAL, MAN1C1, MAP3K8, MAPRE1, MCL1, MCM7, MCOLN3, MEIOC, MEOX1, MERTK, MEX3B, MFAP1, MFF, MFSD11, MGAT4C, MIDEAS, MILR1, MIMS1, MMGT1, MOB2, MOB4, MORC2, MORN1, MRPL45, MRPL46, MRPS12, MRPS17, MRPS22, MRPS26, MRPS27, MRPS34, MRRF, MS4A4A, MSANTD2, MSMO1, MTA3, MTMR1, MYBL2, MYCBP, MYL6, MZB1, MZT2A, NAF1, NAGK, NAMPT, NCKAP1L, NEFL, NEFM, NELL2, NEURL3, NFE2L3, NFKBIA, NFKBIE, NHLRC4, NINL, NIPA2, NKRF, NLRP12, NME6, NME8, NMI, NMRAL1, NOG, NOP9, NPIPB8, NPM3, NPRL2, NR1I2, NRTN, NSUN4, NUDT13, NXF3, OASL, OCIAD2, OLIG2, OSBPL3, OSTF1, PAIP1, PAM, PANK4, PAOX, PARD6G, PARL, PARP9, PBXIP1, PCDHGA4, PCDHGB2, PCSK1, PCTP, PDLIM1, PDSS1, PELI1, PEPD, PET117, PGLYRP2, PGP, PHB1, PHTF1, PI3, PI4KB, PIEZO2, PIK3R3, PIP5K1A, PKD2L1, PLA2G2C, PLAC8, PLBD1, PLPP3, PLSCR1, PNPLA1, POLE, POLR1E, POLR1G, POLR2H, POP5, PPM1F, PPM1G, PPM1N, PPP1R12B, PPP2R3A, PRDM10, PRDM15, PRDX2, PRKCB, PRR5L, PRXL2A, PSMD12, PTCHD1, PTGS1, PTMA, PTPN2, PUS3, PYCR1, PYGL, RAB11A, RAB27A, RAB29, RAB2A, RAD51B, RAD51D, RALGAPB, RANBP1, RASGRP1, RASSF8, RBM47, RBMS1, REEP5, RETN, REXO4, RFPL2, RFX3, RGL4, RHCE, RHEBL1, RIOX2, RMDN3, RNASE2, RNASEH2A, RPL10A, RPL13A, RPL14, RPL23A, RPL39, RPS19, RRP7A, RSPO3, RTCA, RTL10, RUNX2, RUVBL1, S1PR1, SAC3D1, SCAI, SCARF1, SCCPDH, SCD, SCGB1C2, SCN8A, SCPEP1, SDC1, SDCBP, SDHAF3, SEC24A, SEL1L3, SELENOH, SEMG1, SEPTIN2, SERGEF, SERP1, SETBP1, SGCE, SH2D4A, SH3BP5, SH3GLB1, SHANK1, SHMT1, SHMT2, SIRT5, SIT1, SLA, SLAMF7, SLC10A4, SLC16A6, SLC1A4, SLC25A12, SLC25A20, SLC25A38, SLC27A3, SLC2A9, SLC30A3, SLC39A14, SLC4A1AP, SLC52A1, SLC6A12, SLC7A6, SMARCD3, SMIM24, SMU1, SNRPB2, SNTB2, SNU13, SORT1, SOX5, SP6, SPATA33, SPINK2, SPINT1, STMN1, STN1, STX11, SULT1A2, SULT1B1, SUMF2, SUMO1, SUPT3H, SURF2, SYK, SYTL2, TAF9B, TAPBPL, TAS2R5, TCEAL4, TCF19, TCTN1, TEF, TEX22, TEX264, TG, TGFBI, TGM2, THBS4, THRB, TIGD3, TIMELESS, TIMM10, TM7SF2, TMEM204, TMEM260, TMEM40, TMEM60, TMLHE, TOMM34, TPD52, TRABD2A, TRAM2, TRAPPC2B, TRAPPC2L, TRIB2, TRIM69, TRMT6, TRMT9B, TRPM8, TSC1, TSHR, TSHZ1, TSPAN3, TSPO2, TTC7A, TUSC3, TYW5, UBE2D3, UCHL3, UGP2, UGT3A2, UHRF1, UNG, UPK3A, USP43, VAPA, VPS35, VSTM4, VWA8, WDR25, WDR27, WDR37, WDR81, WIPI1, YWHAG, YY2, ZBP1, ZBTB25, ZBTB5, ZBTB8A, ZC2HC1C, ZKSCAN7, ZMYND19, ZNF44, ZNF445, ZNF471, ZNF586, ZNF593, ZNF799, ZNF804A, ZNF883, ZNRF3, ZSCAN22, ZSWIM5

Column: Data_Sheet_2.xlsx-Figure_6D-N_vs_T2
Caption: Click here for additional data file
Genes (147): A2ML1, ABAT, ABHD17B, ADAMTSL1, ADGRB3, AHR, AJAP1, ATP1A1, ATP1B3, B2M, BMP3, C20orf202, C2orf66, CA5A, CAMLG, CCDC9B, CCR9, CD1B, CDH11, CDS2, CFAP43, CHAMP1, CLIP4, CLN5, CNBP, CNN1, CNOT2, COL2A1, CTSC, CXCR2, DDX50, DIP2A, DNAJA4, DORIP1, DZIP1, EMX2, EOGT, EPAS1, EPN2, EPS8L3, ETV1, FAABTP, FAM13A, FAM193A, FAM220A, FBXO40, GARIN1B, GBP5, GLDN, GLI2, GLIPR1, GPATCH1, GPATCH8, GPR156, GRIA1, GRM4, GXYLT2, HEATR3, HFE, HNRNPH3, HSD17B3, IFNL1, IGSF11, IL17REL, INPP5F, ISCU, IVNS1ABP, KCNJ5, KIF18B, LRIG3, LRP1, LST1, LTA4H, MADD, MAOA, MAT2A, MCEE, MINDY4B, MISO1, MRPS10, MYO1B, NFXL1, NLGN4Y, PCDH10, PDK3, PEAR1, PITX2, PLEKHG4B, PLRG1, POLR2L, PPARGC1A, PPM1H, PPP1R10, PPP1R14A, PSMD14, PTGES, PTPRK, PTX4, PVALB, RAB9B, RABGGTB, RASSF9, RBM18, RCAN1, RHOXF2, RNPC3, RP1L1, RPS6KA2, RUMY2, RXYLT1, S100A3, SCUBE1, SEC22A, SHISA7, SLA2, SLBP, SLC2A12, SLC6A20, SMIM20, SPDYA, SPDYC, STAT2, STPG4, STRAP, STXBP6, SYNDIG1, TBP, TBXA2R, THBS1, TLCD5, TLL2, TMEM185A, TRIP13, TYW1B, UBAP1, UGT2A1, UGT3A1, UNC13A, UQCRH, ZC3H4, ZFAND3, ZFP2, ZFYVE1, ZNF233, ZNF425, ZNF512, ZSWIM1

Column: Data_Sheet_2.xlsx-Figure_6D-N_vs_T3
Caption: Click here for additional data file
Genes (495): AARD, AASS, ACAA1, ACE2, ACKR2, ACSL6, ADAM15, ADAMTS5, ADAMTSL2, ADCY2, ADCY3, ADGRG2, ADM, AEBP2, ANGPT4, AP3B2, APBA1, AQP7, ARFRP1, ARHGEF16, ARMCX5-GPRASP2, ARPC4, ASPA, ASPNAT, ATG14, ATOSA, ATP2B2, ATP4A, ATP6V0A1, AURKAIP1, BACE2, BCL2, BMP2, BMPR1B, BRMS1, BRSK2, BTBD17, C10orf143, C10orf88, C12orf76, C19orf25, C19orf38, C1RL, C1orf167, C1orf210, C2CD4B, C2CD4C, C3AR1, CA4, CACNA1E, CALHM3, CAPG, CCDC13, CCDC187, CCDC22, CCDC69, CCN4, CCNA1, CCR3, CCRL2, CD163, CD163L1, CD24, CD300LF, CD53, CD82, CDC26, CDC37, CDC6, CDH2, CDH20, CDK5RAP2, CEACAM8, CEBPE, CES1, CFAP99, CHD5, CHRD, CHRM4, CITED1, CLC, CLCA1, CLEC9A, CLOCK, CMTM3, CNTN4, COL26A1, COL4A6, COLEC11, CPEB2, CPT1C, CPVL, CRACDL, CRB1, CREG1, CREM, CRYBB1, CTHRC1, CUEDC2, CUX1, CYBA, CYP46A1, CYP4F3, DDAH2, DDRGK1, DGCR2, DHX57, DMAC2L, DNAJC19, DNAJC28, DOCK4, DOCK9, DRC9, DSCAML1, DST, DUSP15, DYRK2, DZIP1L, EBF1, ECHDC3, EDNRB, EGFL7, EGFLAM, EGLN3, ELAVL3, ELMOD3, EML2, ENDOU, EOLA1, EPB42, ERAP2, ESM1, EXPH5, F7, FAHD1, FAM13C, FAM47E, FAM81A, FANCI, FAT4, FBXL19, FBXO21, FBXO4, FBXW9, FCER1A, FCER1G, FCGR1A, FGF22, FGFR2, FGR, FHAD1, FHOD3, FIGN, FJX1, FKBP5, FLT1, FOLR3, FOXH1, FRRS1L, FSCN2, FTL, FUT7, FZD8, FZD9, GADD45A, GAL3ST1, GALE, GALNT16, GAPDH, GARIN2, GCK, GID4, GINS3, GLIS1, GLP1R, GNG4, GNG5, GOLPH3L, GPD1L, GPR158, GPR174, GPR88, GPRASP3, GPRIN3, GRAMD1C, GRB10, GREB1, GRID2IP, GRIK1, GRIP2, GUCY2D, HAGH, HAUS4, HAVCR2, HEATR4, HES6, HES7, HIP1, HK3, HNF1B, HOXA3, HOXB6, HOXC6, HOXD8, HR, HRH3, HS3ST3A1, HS3ST5, HSF2BP, HTR6, ICAM5, IFIT3, IFT52, IFT56, IGFBP7, IGSF23, IGSF9, IHH, IKZF2, IL18RAP, IL1R2, IL4R, IMPA2, ITGA7, JPH3, KAT6B, KAZALD1, KCNC1, KCNIP4, KCNK15, KIAA1549L, KIRREL2, KIT, KLB, KLF12, KLHL23, KRT1, LAIR1, LAMA3, LCTL, LDHA, LDHAL6A, LEMD2, LENG9, LGALS1, LGALS2, LIPG, LRPPRC, LRRC66, LRRN3, LRRN4, LSM11, LYZ, MAD2L2, MAEL, MAGOHB, MAP1B, MAP1LC3C, MAP2K5, MAP3K21, MAPK4, MARK1, MAST1, MATN2, MBIP, MGAT5B, MICAL2, MIIP, MMP12, MOCOS, MPHOSPH10, MPP3, MRC1, MRGPRX2, MRPL28, MRPL32, MS4A2, MSANTD1, MSL3, MSRB1, MSS51, MXD3, MXRA7, MYL6B, MYLK3, MYO15A, MYO5C, MYZAP, NANOS1, NAP1L3, NAXD, NDN, NDNF, NECTIN3, NELFB, NEO1, NIM1K, NIPAL3, NIT1, NKD2, NKX3-1, NOVA2, NOXO1, NPAS1, NRG4, NSD2, NSUN7, NUDT18, NUDT4, NYAP1, OLAH, OOEP, OPALIN, OPLAH, OR2W3, OSBP2, OTOA, P2RX1, PAX6, PCDHGB4, PCSK5, PDCD4, PDE7B, PEX16, PGAP1, PGBD5, PGS1, PHKA2, PHKG1, PKDREJ, PLA2G4F, PLB1, PLEKHA6, PMAIP1, PMS2, PNCK, PNMA2, POF1B, POLR1F, PPM1K, PPM1M, PPP1R9A, PPP2R2C, PPP4C, PRB3, PRDM16, PRKAB2, PRMT6, PROK1, PROM1, PRR18, PRSS36, PTPN1, PTPN5, PTX3, RAB35, RAD1, RADIL, RASGEF1A, RASGEF1B, RBM6, RGP1, RGS19, RIMS4, RLN2, RND2, RNF216, ROGDI, ROM1, ROR2, RORB, RPGRIP1, RPS6KA1, RSPH9, RSPO2, RXFP2, SAMD12, SAT1, SEPTIN12, SERPINB1, SET, SGK1, SGPP2, SH3GL3, SHROOM3, SIGLEC10, SIM2, SIX4, SKOR1, SLC12A5, SLC13A3, SLC13A5, SLC14A2, SLC1A2, SLC22A16, SLC24A2, SLC25A51, SLC2A10, SLC6A16, SLC7A1, SLC7A4, SLC8A2, SLC9A3, SMAD6, SMIM10L2B, SMPD2, SMS, SNCAIP, SNX21, SOCS3, SPMIP8, SPRY1, SQOR, SRCIN1, SRRM3, SSB, SSC5D, SSTR2, ST14, ST8SIA3, STARD4, SUMO4, SYT13, SYT2, SYT5, SYT8, TACSTD2, TAFA1, TAFA5, TCF20, TEX12, THEMIS, THEMIS2, THSD4, TIMM17B, TLCD3B, TM4SF18, TMEM145, TMEM151A, TMEM200A, TMEM266, TMEM45B, TMIGD3, TMPRSS3, TNFSF11, TRIM2, TRIM27, TRIM41, TRIM72, TSHZ3, TSPAN11, TSPO, TSR2, TTC3, TTL, TUBGCP2, TULP1, TULP4, TUNAR, TWF2, TXLNG, TYK2, UQCRC1, URI1, USP51, VANGL1, VPS16, VSIG10, VSIG4, VWA5B2, WDR88, WEE1, WFDC5, WFIKKN2, WLS, WNK3, WNT5A, WNT5B, WNT9A, YAE1, YBX3, ZBED2, ZBTB7C, ZNF334, ZNF423, ZNF431, ZNF519, ZNF544, ZNF713, ZNF768, ZNF784, ZNF837, ZNF843, ZSCAN31, ZXDA
